Gene lists read by software from the paper's tables and supplementary files (Rummagene). Names were converted to human gene symbols, whatever the organism studied; row order is not kept.

Genes (8): KRT10, KRT15, KRT20, KRT23, KRT24, KRT25, KRT4, KRT9
Column: molecules-27-00178.nxml--Sample
Caption: the residues of PAEs and DEHA present in kombuchas marketed in the Canary Islands (**Table 3**)  Results of the analysis of kombucha samples using the NaHDES-VA-LLME-UHPLC-MS/MS methodDMPK2K4K9K10K15K20K21K22K23K24K25

Paper: PMC8746289
